Paper: PMC10605953
Source: Rummagene, which extracts columns of genes from supplementary tables. Genes are given as human symbols even where the study used another organism, and not in the table's order.

Column: 12864_2023_Article_9746.nxml--Genes
Caption: Considering a false discovery rate (FDR) < 0.05 and a fold change (FC) ≥ **2**  Top 20 DEGs in HS (42 °C) oviductal organoids compared to the thermoneutral (37 °C) groupsMFAP4PPP1R32MROH1ACSM1FAHRHBDD3NOS2S100A9ASB9HERC3DIRAS3HNMTETNPPLSERPINB13ENSBTAG00000003661CSF3LRCOL1DAPL1RBM3SERPINE3
Genes (20): ACTB RPLP0 RPLP1 HSPB1 CST6 HSPA1A ANXA2 RPS15 FTH1 CRYAB UBA52 EEF1A1 TPT1 ACTG1 MT-CO2 HSPA8 FTL MT-CO1 MT-CO3 CLU

Column: 12864_2023_Article_9746.nxml--Genes_1
Genes (20): MT-ATP6 TPT1 RPS15 MSLN ACTG1 MT-CO1 EEF1A1 GAPDH RPLP0 MT-ND1 RPLP1 MT-ND3 ACTB UBA52 KRT19 FTH1 FTL MT-CO3 CST6 MT-CO2

Column: 12864_2023_Article_9746.nxml--Upregulated_Genes
Genes (16): GAS2 ARC NEFH GARIN1B SERPINE1 HSPA6 RSRP1 CRISPLD2 SPMIP11 PHLDA2 NPB CRYAB PURG PEG3 RAB39A ZFAND2A

Column: 12864_2023_Article_9746.nxml--Downregulated_Genes
Genes (19): CSF3 FAH SERPINE3 ACSM1 RHBDD3 SAXO4 DAPL1 ETNPPL S100A9 RBM3 DIRAS3 SERPINB13 HNMT MROH1 HERC3 ASB9 LRCOL1 NOS2 MFAP4

Column: 12864_2023_9746_MOESM11_ESM.docx-0-Gene_Name
Caption: primers designed using the Primer-Blast tool (https://www.ncbi.nlm.nih.gov/tools/primer-blast/). All primers are indicated in Additional file **11**  Additional file 11: Table S10. Sequence specific primers used for qRT-PCR analysis
Genes (20): PRDX1 HSPA1A TUBA1B TUBA1A MKI67 CDH1 NDUFS2 HSPH1 IGFBP5 DNAJA4 RBM3 PTGS2 G6PD GAPDH TUBA1C PTGES OXTR DNAAF11 BAG3 DNAJB1

Column: 12864_2023_9746_MOESM2_ESM.xlsx-DE-Genes-Gene_Name
Caption: Considering a false discovery rate (FDR) < 0.05 and a fold change (FC) ≥ **2**  Additional file 2: Table S2. Differentially expressed genes in 42°C compared to 37°C group
Genes (2351): ADGRF4 CRTAP ARHGEF19 CHD8 NCOA2 KBTBD2 TCFL5 IFFO2 PDZD8 LRATD1 DEDD2 EFNB2 GNB2 LRP12 CPT1B ZC3H12A B4GAT1 C2CD2 P4HA2 FAM162A LDHD FAM131B OPLAH HIBCH GSTK1 MNMIP1 GGH TRAPPC6A ERMARD KLHL15 SERPINB8 MPPE1 GDF1 ZNF862 APC2 PPARA PGD CNNM4 GAS1 XPNPEP1 ISOC2 FBXL7 CTBP1 RASAL2 XPO7 USP37 RPL36AL POGLUT1 ZNF26 ZBTB9 MAMSTR NAA80 FBP2 SULT1A1 TMEM144 QDPR STK11IP SARDH PRR15 FBXW8 ZFYVE9 DNAJA1 ATP6V1C2 TIMP2 TMTC3 PIK3AP1 WDTC1 WARS2 DOCK11 DHRS1 GEMIN5 DGKQ FCSK CRYZL1 TNFRSF18 ACIN1 ZNF12 TPCN2 FADS2 MON1B ABL2 HMGB2 URB1 SELENOI ATP5MC1 AKR1A1 H2AC18 ABLIM2 INO80B PTPDC1 ASAH1 SACS ASMTL LINS1 EFEMP1 NUFIP2 SLC44A4 KLHDC3 LRIF1 RBM4B KPNA5 TRIM65 RO60 HOOK2 SUPT4H1 TRIM7 ADAMTS1 SPAG7 SNX5 USP11 SACK1E GTF2IRD1 AAK1 SUGCT MMS22L DELE1 FDFT1 SNRK ARHGEF4 GCSH RALGAPB KLHL26 MYPOP TSTD3P SLC6A8 ACAD9 WWOX CEP68 ZNF16 FKBP11 DHX9 TMEM145 TTPA KLHL25 DISP1 NELFA ELMOD2 NUPR1 WDR41 IRGQ COQ6 RHOF LYSMD2 DNASE2 GRTP1 CCPG1 H2AJ SERINC5 INSIG1 CHAC1 ADAM8 RNF123 DCAKD SNAPIN CHCHD5 PDSS1 RASD1 SSH3 FOXJ2 DNAJC18 ATM FAM110C GNG11 AK7 EME2 LRWD1 AVL9 PPP1R15B IDI1 DPH6 RPL3 EIF4A2 TMEM127 RHOBTB2 BCL2L12 TSNAX ARL2 SRM SLC25A13 PLCL2 NR4A2 ZNF10 SFXN2 PAOX NF1 ZNF394 ADCY9 MCRS1 HYCC2 DNAJB1 ABHD16A PCYT2 AK8 SMCHD1 NT5M EPG5 KCNJ2 DUSP16 CDPF1 NAIF1 SLC7A1 PPP1R3E ANXA4 MPND LRRN4CL RC3H2 POMC DHX30 SEPTIN10 NEIL2 HINT2 GPR19 HPRT1 SFXN4 LCN2 NDE1 TUFT1 STARD4 LCAT WNT9A TNKS CTIF DET1 ZHX1 GDPGP1 ZBTB20 AGR2 MAP3K13 FECH SMIM29 FLYWCH2 KIAA1958 ICE2 ETAA1 ALDOA ZNF554 PIKFYVE TAF4B SCCPDH CSDC2 TCEA2 PLOD2 SERPINE2 FGD4 MRPL4 TICRR PTRHD1 RMND1 CPT1C SAYSD1 MT-ND1 SPAG5 DNAJC9 PLOD3 GUK1 SLC68A1 ARNT2 ZNF354B SLC26A2 IRF7 SALL1 AURKB POLM ESM1 CD14 RPL22L1 H2BC12 OVOL1 ARMH4 SLC25A3 CDNF DDX5 PDLIM1 HSPA1A CYSRT1 PSMB10 RBM38 RBM43 VPS13C FAM135A SULT1E1 GCAT LRRC51 TLR2 HELB UPF3A ELAC1 SKIL PPIF ACACB NACA RNPEP MAML3 AK4 NUP210 AFF4 NFE2L3 GRP DCDC2 DGKE VIM EVC AGMO TTBK2 DDX39A SELENBP1 PSMD4 SENP1 AP5Z1 KIF3C SLC2A4RG LCOR ATG10 CEMIP SLC25A27 BDH2 LYST PLK1 ENTPD7 FXYD6 MT1A MASP1 MYO19 ST7L ISYNA1 PLAGL2 GDF11 RNF39 CPSF1 CYP27A1 H2AZ1 TACC3 CCDC134 DRC2 TAFA3 HIRIP3 ZFAND2A WDR47 ELK4 MMP11 NDUFS3 MT-CYB HSD17B8 LRRC8B FOXJ1 TPST1 GPRIN3 ADORA1 CDK19 CHRM3 BAIAP3 TTC17 TMEM129 YTHDC1 CMTR2 NFKBIZ BRMS1 RBM15 CTHRC1 MASTL COMMD6 PSMC3 RFLNB GNG10 PGAP1 EFEMP2 ANKRD52 ATP12A CYP39A1 NAXD TMEM260 NMNAT1 SUGP2 AREL1 MAFB DNLZ ALAD ZCCHC14 CDH4 SLC16A11 FASTKD4 TFAP4 DDX52 GPR157 SRR HSPA4 NUCB2 FBXO45 TOMM7 ARL5B ANGPTL8 ZSWIM6 SACK1G SHC4 SLC4A11 CDC42EP1 EEF2KMT CYCS STAP2 BNIP2 UXT MED20 FABP3 HCFC1R1 RIC8A CARNMT1 SPSB3 STON2 MT2A CHKB ZNF184 IFI27L2 CDH24 GNAL METTL18 RAB29 GCC1 FAAH AHSG ATF4 CDHR2 RAVER2 RAB30 METTL26 PSD3 KDM8 DBNDD2 KCTD13 MAST2 MED24 RPL36 BBS7 HMG20B ZSWIM9 SLC46A2 ZNF197 KLHL41 C1R ARSK NRP2 GIN1 IMPDH2 GIT2 KATNB1 PDLIM4 SUOX TMEM44 PNP DPY19L3 KIRREL1 CFDP1 FBXO46 CCDC88A NVL PIGG MYBL1 SFMBT2 BRMS1L SLC22A31 KCTD14 SMIM19 BAX ZNF575 NOP9 SMG7 AP1G1 GFUS TGFBR2 VEGFB PTAR1 ARB2A MAP1A SPTLC3 LZTFL1 CFAP144 IKBKE CCN2 JMY AKR7A2 TMEM245 CASS4 SS18L1 HGFAC BDP1 SUSD4 TMEM53 COPZ2 COPS3 AFF1 MDC1 IGFBP3 PDE4DIP MIS18BP1 DNAJB4 SLC39A3 DENND5A CIBAR1 MAOA CRAMP1 MMS19 CDKN3 CHI3L1 RAB4B SLC4A4 PAXX SERPINI1 CA5B GCA TFCP2L1 PLA2G6 RNASE10 REX1BD RARRES1 ECI1 DYSF BLVRA MX1 SLC35E3 PLEKHH3 TANC2 PRKRA MCRIP2 REN ZNF793 MRPS24 CD38 TBCE MAP3K8 PANK4 KCNK7 TEAD1 TBC1D8 TAF1D DHRS3 ANGPTL4 PEMT WWC2 EDRF1 ISG15 PHACTR1 ASL RELL1 PLAU MPST CDK10 PYCR1 SHMT1 UCP2 RFC2 SMIM5 CRYBG3 LRRC8C SRGAP3 WIPI1 HSPB8 PLTP RAI2 PCK2 DLL3 TFF3 RNF208 TMEM131 GGACT SRBD1 EPHX2 TPRG1L SLC5A2 VPS25 TCF19 MROH1 NUDT14 NFAT5 EIF4EBP1 APOA1 RHBDD3 MOCS1 CDC20 SMPDL3B TMC7 SLC2A8 OBI1 RIC8B PPP1R3F LONRF3 CYC1 TMC4 ITPRID2 PPP2R5E PARP4 ZNF598 UNC13D CCN3 AP4S1 NDUFV1 AFG2A TAF3 TPK1 MORN5 RABGAP1L STARD5 SYNPR ZNF879 SSBP2 KLHL21 SPG7 IGFBP2 VAMP5 JUN HSPB1 FBXL8 CRYGS MED11 PCIF1 GMDS ENTREP1 TAF13 PNKP MTX3 ZNF112 SBNO1 ZNF576 ATP5PB FER1L6 HDAC1 PIMREG UBE2E2 SECISBP2L PRKACB LYSMD1 SNAPC3 CILK1 FAR1 CCDC90B SRSF5 UBXN11 RNF126 MND1 PET100 EEFSEC FKBP14 UPK3BL1 HEXB CXCL5 WAPL PHC3 CBARP DCAF4 GRHPR PDYN SORD RFXANK UBXN1 CEBPZOS GFOD1 EGLN3 CXCL3 FZD4 SLC6A12 FBF1 UBXN7 RGS4 APOA4 CXCR4 MACROD1 MAP7 MCUB NPRL3 SMS CIAO2B ZNF618 ZNF677 FADS1 NCEH1 TIMM44 C3 ZKSCAN4 RASEF CCDC87 RNASE12 CLDN8 MPPED2 PGAP2 TSPAN12 SFT2D3 HSPA12A CSGALNACT2 MTOR HPDL MX2 CYB5R3 COG1 FLVCR1 TEC KLF9 LRRC58 ABHD4 CALD1 FBXO9 ZNF432 COMMD8 SCG5 FBXL6 E2F2 GFPT1 PHPT1 ANKRD37 CBL EXOC8 UCK1 TMEM135 SBF1 HSD17B7 LTB4R2 MTG1 LAMA1 PKIA MIIP CEP83 YOD1 TENT5B USP9X PSTK MZB1 ZNF608 PCLAF PM20D2 MZT2B CBLN3 SRFBP1 PIGT IFT172 P4HA1 MKI67 SLIT2 PRKAG3 MAPKBP1 MMP2 HOMER3 TTC7B CENPT SMIM24 GTF3C3 GCHFR GALK1 FBXW9 TSPAN33 TENT5A IPO4 RAD54B STARD8 NIPAL2 DDX39B SACK1B MRPS7 RAD54L2 IPO11 NUDT16L1 HOXB2 TSHZ2 TNFSF15 TFPI NEFH ZBTB41 UQCRC1 LSM2 H1-2 TOGARAM1 HSPA13 TTPAL NUBP1 PMPCA PDIA5 MT3 ZFAND1 DNPEP ZNF329 RRN3 BRAT1 E2F8 NSMF FXYD4 COX7B GMPR ADGRV1 FBXO30 ATAD5 SEC23IP ATF6 SPATA20 SCRN2 DCTN3 BEND3 PUSL1 TMEM134 TCF24 SYT3 ZNF276 LPL ZNF789 ACAT1 PPP1R12A HSCB SRRM5 ACOT9 GALC MECR CAMK1 BNIPL FOSL1 RSPH9 H2BC13 MAP3K2 SMG8 ROPN1 ANO9 INPP5A MAP7D3 LDLRAP1 CENPU CDK6 RBP1 ZNF174 SHPRH TRIM32 TMEM190 SERAC1 COQ4 ALDH1L2 DHRS12 BTBD8 STARD10 EYA2 MT-ATP8 SLC22A16 PDF MIB1 MYO10 ANKLE2 SPIN2A AFG1L RAP1GAP2 ADK TDG CLCN5 CENPA IFITM1 SMARCA1 ZNF449 CCDC12 CNDP2 MAGED4B EIF3I ZFP3 NAE1 ZNF606 MXD3 DCTPP1 TSC22D3 SREK1IP1 SEL1L3 ZCCHC2 ZNF76 MAN2C1 TRIM52 CXCL14 PDGFD SBK1 SGF29 SULF2 MTF1 BORCS8 CDCA7 TARBP1 TSTD1 NSMCE2 MYNN NPEPL1 ACP3 FAM171A1 NOL3 DCUN1D2 SLX4 XG GALNS STK4 ZBED11 TNFSF10 ZNF7 NDUFS8 NLRC5 DERL3 PCP4 HSPH1 KYAT1 SPACDR TYSND1 EIF3D FST AP1G2 UBE3C SLC35D4 ZNF106 KCTD12 GLB1L ZNF473 BMP2 OXTR ANO10 GTF3C4 AKR1B1 GALE EIF4A1 IAH1 PRKAR1B ENHO UHRF2 ZNF362 EXOSC4 MSH2 RORC PEX7 ATP6V0E2 PLXND1 CFAP73 SCRIB ZNF317 ZMYM1 LRSAM1 TMEM132A GALNT10 RRAGB TTI1 SDK1 BBS10 PAMR1 KRABD3 PRPF40B RPS6KB2 VSIR MRPL23 DNAL1 PTPN4 GTF2A2 ZNF177 MESP1 CEP97 FASN TKFC SLC66A1 SLC67A1 NNAT MT-CO2 LRRC4 RPGRIP1L RIOX2 LY6E PHF11 IQSEC2 INSR OGFOD2 SLC12A6 PGM2L1 RGMB AIMP2 SLC20A2 CD302 PFKFB2 NUDT16 DOCK8 IL1B OSBPL8 NPDC1 TESK2 FAM8A1 PAPOLG SLC7A6 NFKBIB USPL1 G6PD RAB8B PRR15L ZNF800 EEIG1 INPP5K DPYSL3 SH3RF2 KLHL29 TMEM64 MGAT5 NPR2 TMEM171 ZBTB39 NME2 COQ2 PFKP TNFRSF11B BCKDHB LRMDA NDUFB10 FBXL18 XTBD1 MCF2L2 RIBC1 QARS1 CAMK2N1 MANBA PEX1 MTCL1 UVSSA COX20 CTF1 MYLK SAXO6 PPA2 VILL FYB2 CD55 GCDH FASTK CCL28 C1QL1 CCDC8 ENKUR RAB26 MLPH PPRC1 ACAD8 TM7SF2 TMED8 MEX3B CMTM3 IDH3G PLCG2 NDUFV2 FZD6 DALRD3 CRELD1 S100A4 KANSL1L SCD LARP7 ADM2 ST3GAL4 SLC6A14 NTMT1 SPA17 EML3 ADCK1 RILP ZBTB6 ZNF566 MAPK15 LRIG2 RNASEH2B NIP7 CARS2 TM4SF18 TRPM4 EMID1 RTN2 CSRP2 PMPCB NUDT1 DPP9 FKBP7 STK35 PMVK SOCS4 AGA CDK1 PTGES GSTT2 RTP3 TBCK RAP1GAP ACCS ZYG11B TANGO2 ZNF385A CDKN1A CSNK1G1 SH3PXD2A ZNF280B RNF220 MORC2 HEY1 LAMA3 SLC75A1 SECISBP2 ARSB NIT2 INTS11 GCLC ZFPL1 OTUB1 METTL23 EDAR WIPF2 GPX7 HMOX1 POLR2A FAM20C NEMP1 CHI3L2 ABHD14B ZNF529 CD151 TULP4 FADD FRMD6 LRRC28 LARP6 SNTB1 STRN4 CAPS MRPS5 SLC25A35 PI3 SYTL1 UPK3B GAMT PHKG2 CSRNP2 TECR SYNGR1 PGAP3 HAUS2 PPP2R2B ACOX2 SLC25A10 SCAMP5 PNRC2 KIAA1671 STRIP2 CBLC INTS2 CRYAB HOXA6 ZBTB2 BAG3 SOCS3 MAP1B KAT6A EIF2A NAPEPLD CAP2 RC3H1 STRA6 PLA2G4F FIBIN YAF2 SWSAP1 LCMT2 GCH1 BAMBI CCDC107 LIPH SEC61A2 PRPF3 TMEM187 DNAJB5 ATG2A CEP350 PPP1R9A PIGO THBS3 CTNS HUS1 ALS2CL TBC1D23 LZTS1 NDC1 SLC35C1 PHYKPL NDUFS2 TMTC1 FTH1 BLNK HMGCS1 RADX PRR12 PPT1 ARHGEF7 DDO TALDO1 FBXO33 CEP164 HYI SUPT6H IFT56 HELQ RNASEL CBX4 JADE1 PSMB8 KDM4B CDKN2D ANKRD12 ATAT1 UBN2 DUS3L PPEF1 GAS6 KDM7A LYL1 XPNPEP3 TNKS2 TGFBRAP1 SFT2D2 ZNF182 ZBTB21 RAC3 ABRACL GSTT1 ALG12 RAD1 MICOS13 STBD1 CYP20A1 YPEL1 INA MT-CO3 TMEM216 PRELP TAF1A FLRT2 HYKK IFT74 COQ9 LMF1 ZNF502 EVL PEAK1 GPR68 ACTR3B SNPH BMS1 PDCD11 TMEM106A PGLYRP2 DLL1 CCNA2 WHRN CEP85L GBP4 NABP1 ASCC1 ZDHHC23 LHPP FBXL14 EPHB3 SH3BGRL NICN1 ENC1 IL17RC FDPS XIAP FAM107A ZNF319 FAM3B NHLRC3 INO80D RSAD1 RARRES2 WSB2 SFI1 CCDC88B AMN1 S100A8 EID2 COQ10A HKDC1 TSPAN4 ZFP2 SARS2 PAQR6 DHCR7 PPIL3 EIF2AK2 SPATA7 TAOK1 RIF1 IGFBP5 ENPP2 HIP1 BCKDHA FHOD1 ZKSCAN2 RRP8 CHPF2 CATSPERG HHLA2 HAUS3 PTPN18 BCORL1 JAK2 TMEM141 CIB1 P2RX7 DSTYK SCAMP1 PPCDC GSR MYBL2 IPMK AUH WASL ESPNL ICA1 THAP2 ALOX15B SLC1A4 PLCD3 VPS50 TMTC2 ABHD14A ANKRD50 HDAC3 DGCR6L DDIT3 RPTOR PADI1 KRT5 COL12A1 FAM219B SGK1 ASTN2 HDDC2 CACUL1 NAA38 NEU3 MAP3K9 CCL20 PDHX NOXA1 S100A2 FAH SRC THBS1 PRDM2 TYW5 ARHGAP35 DHRS4 ZNF569 UQCRQ HELZ DNASE1L2 ETNK1 ASB11 ERCC6 SLC2A13 GYG2 TPD52L1 STX17 GOLGA3 DUSP23 SERPINB12 ZNF568 INTU ALKBH7 TBC1D9 DOCK4 ZBED8L PKP1 CDC42EP5 MTARC1 BANP ACSS2 BCO2 PROM1 NT5C TOE1 FUT2 HARS2 ASCL2 PAX2 AARS2 HNRNPA1 RPIA MINDY2 SLC38A12 GSTZ1 NDUFS7 HBQ1 SPTSSB ENDOG RPL10A DMXL1 SLC2A6 XYLB ZNF805 THBD TMF1 MT-ND2 GEN1 MOSMO ZNF691 TOX2 NME4 VCAM1 TRAK2 NBEAL1 CNST GPRIN1 SNRNP48 DBF4B SOCS2 MACROH2A2 ARL4D RBSN SERTAD4 MTRR AOC2 STAM HAS3 LZTR1 HRAS DBP ZKSCAN8 HIVEP1 PTPN14 RFT1 SMG1 SDC3 RTN4RL1 ZSWIM8 ECD HDHD5 PLPPR2 LTN1 ZNF84 CACNB1 BRF2 SAMD8 ADAT1 MAGED1 SPIRE1 METTL16 TAFAZZIN MTSS2 EDN2 TMEM67 ITGAE ERCC6L LSS ITPR1 RBPJ ATP1B3 PARPBP NEURL4 ZFYVE21 SREBF1 TMEM183A ZNF660 DLL4 MAL RFWD3 SMCR8 LUZP1 FDXACB1 UNC93B1 ZNF557 ZNF623 NME1 FMOD SKI IPO9 ACAP3 SLC36A2 EDN1 AURKAIP1 LDHA AKAP8L ARC TMEM33 PSPC1 FGD6 THY1 LXN KIF15 NOTCH1 LY6G6C GNB1L WDFY2 CEP41 ANXA8L1 KRT10 ATXN7 KRT18 KLC3 EPHB6 PIK3CA ZBTB43 ZNF644 NTN4 EPHA4 ZNF213 TP53I3 ZNF774 DRC10 ATP9B PLA2G15 CASP8AP2 PHYHD1 GBA1 MRPL27 PALB2 HSPA6 FMNL1 CCP110 BAZ2A CDC23 SLC35H1 ARSH SEMA6A IDH2 PTPN21 STK16 PHF6 DCTN2 FAM199X USP5 KCNAB2 PRKD1 SUCLG1 FANCE KRT19 SNX19 HAUS4 ERC1 UROD CFI CORO6 WT1 ATP5F1A SDF2L1 WNK1 CBLN4 QKI RTL6 PIR OOEP HOMER2 YBX2 GNPDA2 TCF25 DXO TTYH1 KIF1A ZFR TAF12 CHORDC1 ATP10D ATP6V0A2 MT-ND3 TEN1 MAN1A2 CUEDC1 TMC6 ELMO3 SLC38A1 PEG3 HAGHL KAT2A ETFA MAP4K2 SLC9B2 RNF24 GMPPA LYPD3 CYBA SAP30 CIMAP1B ATF7 NDUFS4 PIK3IP1 CCL26 SPTY2D1 MPG CYP24A1 SRI ASPSCR1 ETFRF1 FAM222B ALPL FAM222A GGN TBX6 UBN1 RIN1 SLC25A12 APCDD1 SLC16A13 SLC27A3 ADAR PDS5B GARIN1A ETS1 NPNT SYDE1 CLYBL TOPBP1 LRRC10B MMP7 AKAP7 SLC30A6 N4BP1 XRCC3 RRM2B EMC9 UNC93A FARS2 SCHIP1 RPP30 NUDT17 ACBD6 PLK3 MRPL57 PHF8 COPS7B PRKAB2 PI4KA TDRKH SERPINH1 MRPS25 MLST8 UHMK1 SOAT1 GASK1B MSMP TXN ENTPD2 SLC37A2 NIPAL3 KRABD2 THAP5 DNAJA4 DDT ZNF792 BOLA1 MAD1L1 GTF2E1 MTCH2 DCAF10 ZNF518B RUSC2 PGLS CITED4 ARID3B CFAP20DC ADARB1 PROM2 CNTN1 CDKN1C PUDP UBAC1 MICALL2 BUB1B SAMHD1 PGBD1 ZBTB11 NHERF2 EIF1AX TRMT11 ZNF750 PFKL SLTM TRIM47 TSSK2 ZNF583 CYB5A PYURF OTOP1 CTSK SHROOM4 PLEKHF1 ACOX3 NMNAT2 ZNF214 SCX LIMD2 PRSS22 MAP2K6 MEX3A DYRK3 SLC2A10 OSGIN1 MSLN ATE1 SMARCAD1 JMJD7 CCDC186 C4BPA PALM2AKAP2 APMAP APBB3 RIOK1 SOS1 ROGDI NEIL3 AMIGO1 DCLRE1C IDUA GTPBP6 SLC35A5 EFNA1 SNTB2 SMURF2 MSH5 ATP5F1D AKAP11 FARP1 WDR7 ALDH2 ADAM28 RNPC3 CORO2A S100A13 IL10RA PSME2 AGBL5 EIF3K SALL2 UFD1 GINM1 LRR1 SNRPA PAAF1 SHMT2 KCTD7 UPP1 MRPS18B COASY EWSR1 VSNL1 PDE12 PLPPR1 NKX3-1 PRDX2 GJA5 PLSCR2 ZNF667 STMND1 MYRF PIN1 NIPSNAP3A CPLANE2 PANX1 RPGR MITF MRPL28 CDC45 PACC1 HOMER1 SAMD10 PRR5L TUFM P2RX2 UBXN4 FUOM SERTAD2 ETHE1 AFMID ME1 EPS8L2 ZNF646 NUBP2 NID2 DUT RMDN1 IDH3A AGO1 MTX1 NT5E RIC3 ZNF782 SMYD4 PAFAH1B3 MAGED2 CERS6 RNF181 A2M FAM117A BNIP3 CC2D2A TKT RAB31 FJX1 KIF20A ATP5MC3 SMTNL2 CDH6 PPM1L ACOT13 AP3B2 CTSO PLEKHM3 ZNF189 THEM6 DGKB PEAR1 ZNF75A DEPDC5 MCOLN1 RANGRF HS3ST3B1 MFHAS1 DGKH ZKSCAN1 GRK5 RANBP1 SLC36A1 POMGNT2 PACS2 PITPNC1 DECR2 RABGAP1 ATP5MC2 ENTPD5 TMEM256 NIPA1 FOXRED1 IQGAP2 ACSS3 WDR13 ZFHX2 SLCO5A1 SLCO3A1 RSRP1 FANCC LRRC32 GOLGA1 ALDH16A1 SDCBP SEMA4B UCHL1 SGSM3 HACD3 CXCL8 IRAK1BP1 ZNF35 SUCO RNF215 DARS1 RTEL1 CLPTM1L TRIM16 SETD1A NRBP2 USF3 FAM229B DTD1 GYPC TLCD3A SHKBP1 PGM2 ODR4 ABCC3 TENT5C GPX3 DNAJC4 LPIN2 LYRM1 LMTK2 TASP1 SLC7A7 TMEM278 A4GALT CDKL5 CBX6 B3GALT6 CHD6 BBS12 FRRS1 UQCR11 RCOR1 MDP1 CLOCK CCDC82 CRIP1 H2AC6 LIN7B CLSPN PTGES2 PRXL2B FGFR2 FAM161B WDHD1 UQCRFS1 PMCH SLC22A4 INO80C ASXL2 PKN2 CCS CRB2 PSMD5 PYCR3 ZNF654 EPHX3 SSH2 NPB LIMK2 PSMB9 SNX10 WWC3 CACTIN KMT2D IMMT RB1 IRAK2 ZNF181 RBBP5 ERN1 TUBGCP2 IGSF9B PHLDA1 SYCE2 SLC16A10 FBXO44 SCN9A CABIN1 CCDC117 CLEC11A KCNJ15 PMF1 HSP90AA1 TERF1 LYPD5 HES2 GAPDH GNG7 ITGB8 PCYT1A PLAAT1 ZBTB34 SENP7 VNN1 EFCAB11 S100A9 AQP5 ESD NKAPL HIPK2 RIC1 ZNF70 TF ALS2 SDHB EARS2 MFSD12 MT-ATP6 SERPINE1 KMT2C STC1 DPY19L4 ITPK1 DCAF1 SYNJ1 USP31 VWA7 ARL10 ACP6 FGL1 MTA1 FUZ SPATA24 ZNF266 SMO KBTBD8 NUP153 EMD SCN1B TMEM62 MAGT1 DNAJC28 SLC35B4 PEX13 AGO3 COL15A1 CHAC2 NDST2 SON KCNQ1 MYZAP RNF19B DNAJC24 RBM3 TBC1D2 ZNF281 FHDC1 MRPS26 NDRG2 CERS1 TMEM18 PTTG1 HNRNPDL IMP4 SP4 BTD FAM81A BTRC RASSF4 FH PHGDH ABTB1 HP ASAP3 TTC23 NDUFS6 TOR1AIP2 XPC HFE HDDC3 VNN2 RTTN GORASP1 MBNL3 CLN6 NIPSNAP2 IDNK SLC28A3 NHS IWS1 SUPT7L SPP1 DCAF6 EYA3 MID1 PLPP7 CENPN SLC30A4 GID4 XAF1 ATP2B2 ZNF234 CLK4 CRCP LMO2 PRDX4 SERF1A EMCN TSPAN5 TMA16 ZNF548 DCLRE1B FRYL TLE5 BDH1 OSBPL11 PTPMT1 HIPK1 METTL27 WBP4 RUBCN CLCC1 SCAF4 KLHL11 PEG10 CEACAM19 SLC6A9 TEX9 TBC1D32 SLC2A12 CENATAC ARL6IP4 PAPOLB PNN ZNF274 VCPIP1 SYN1 ADGRF1 CRTC3 NXNL2 ADA FHIP2B ZDHHC21 TROAP ZNF41 PARS2 CADM1 PHLDA2 RABEP2 MRPS28 LIG4 ACY1 SGCB ZSWIM3 GREB1L SLC35G1 TSNARE1 POT1 USP40 RELT NCAPH MARCKS COPG2 MTCL2 TPBG MARCHF7 TMEM35B ZMYM4 SLC30A1 TMEM8B SLC34A2 SLC5A1 ACTRT3 AQR NAPRT RPS6KA4 PHB2 SERPINB1 NCR3LG1 ATP5F1C MED23 ALDH8A1 RABL2B HNRNPD GTF2H3 SLC23A2 ADAMTS17 CXXC5 FBXO4 CTU2 SOCS7 MSL1 THG1L LIMD1 AP5M1 TRMT10A MAPK13 CIITA SLC50A1 PIH1D1 ANKH GPATCH2 PPP1R3C PLPP3 NOL9 EXOG HMGB3 MAPK3 NELFCD GK DNAJC17 ZNF45 INPP4B RNH1 ZNF451 ZSCAN20 POP7 NFKBIE SCAI ITPA METTL4 A2ML1 LTBP1 RPUSD4 TARS3 ACTA2 NAP1L5 SDC2 TMEM169 SRGAP1 ESF1 ZNF318 MDH2 UAP1L1 NT5C2 SDC1 APOBEC1 STEAP4 ATP11C CEP250 NSUN6 HSPA4L ITGA7 LMAN1L CIRBP TENT4B MRM1 STX19 SEPTIN1 FEZ2 SIPA1L2 TFRC TST MEST SELENOM TPPP3 MOGS PLXNA2 STARD13 CORO2B KMT2A PIEZO1 AMER1 SLC5A8 SLFN11 KLHL20 RRAD ADORA2A NOTCH2 HAUS7 APOOL S100A12 ZNF484 HMBOX1 HSPB6 CXCL2 HSPG2 GZMK PITX1 GATD1 MALT1 BRI3 ZNF200 RAB33A KBTBD7 GJB1 RGL2 RNF187 PDPK1 MISP3 CA9 CSPG4 DHX16 SCO2 ICE1 ROCK2 TRAPPC9 DDAH2 ZNF23 KLC1 NSD1 SLC25A1 COMTD1 PREPL SLC17A7 EIF4E3 SPRED3 ADCK5 CLU ANTKMT MAP3K14 SOWAHB ZGRF1 CRABP2 ELOVL4 FAM217B IL17RD DRC9 OXNAD1 ETFBKMT MRPL50 ARHGAP21 MVK LRRC23 LAMP5 NQO2 SEC22B CHN1 MRPL12 DEPDC7 CLEC16A NPM1 HRCT1 CLIP3 CCDC78 SLC6A6 STYXL1 LCK PKDCC HEXIM2 SELENOO NFATC3 NFXL1 DOCK9 HSDL2 TBC1D7 JAG1 CEP170 SPC24 SLC25A37 FAM3D MVD FBXW5 PCCB DDX19B PHF20 PEX16 PHIP MAP3K6 RBM27 ANKRD10 CETN3 KPNA6 LNPEP PGGHG ATR BLVRB CCDC112 CDR2L CCDC106 ZNF202 GABPB1 INPP5F ZNFX1 CCNT1 RASL11B UPK2 ANAPC4 CDK16 RUFY1 NAA16 ANKRD42 PPP6R2 PCYOX1L SYT5 CTSL CD68 LENG1 TIMELESS MBNL2 SYNM ZNF697 SLC13A5 PGA5 NOCT SGPP2 CAPN1 PRDX1 PRMT1 REL RNASEH2A BIN1 SNED1 CHML IFI35 STX10 SFTA2 PLK2 EEF1AKMT3 SORBS3 CLK1 NOSIP KYAT3 PDZK1IP1 WASHC4 CDCA3 TYMS
